Paper: PMC12895048
Gene lists read by software from the paper's tables and supplementary files (Rummagene). Names were converted to human gene symbols, whatever the organism studied; row order is not kept.

Column: 41392_2025_Article_2568.nxml-Table_4-RMP
Genes (27): WTAP, EIF3B, METTL5, EIF3A, SND1, IGF2BP3, FMR1, RBM15B, HNRNPA2B1, PRRC2A, METTL14, ADAR, SAFB2, YTHDC2, ALKBH5, MOCS2, FXR1, IGF2BP2, ALYREF, HNRNPC, EIF3H, RBM15, ZC3H13, YBX1, RBMX, LRPPRC, SAFB
